Paper: PMC11982592
Gene lists read by software from the paper's tables and supplementary files (Rummagene). Names were converted to human gene symbols, whatever the organism studied; row order is not kept.

Column: JOR-43-912.nxml-Table_1-Unnamed_0
Genes (15): CXCL8, CDKN2A, IL6, MKI67, COL2A1, ACAN, CDKN1A, LMNB1, HMGB1, SERPINE1, MMP13, MMP3, IGFBP6, GADD45A, IGFBP3

Column: JOR-43-912.nxml-Table_2-Unnamed_0
Genes (19): HMGB1, RUNX2, CTSK, CDKN2A, IGFBP3, GADD45A, ALPL, SERPINE1, MKI67, MMP13, CXCL8, CDKN1A, LMNB1, MMP3, COL1A1, DMP1, IL6, IGFBP6, MEPE

Column: JOR-43-912-s001.pdf-1-Unnamed_0; JOR-43-912-s001.pdf-2-Unnamed_0
Genes (14): CTSK, DMP1, CDKN1A, COL2A1, ALPL, COL1A1, MEPE, MKI67, GADD45A, ACAN, HECTD3, CDKN2A, POU6F1, RUNX2

Column: JOR-43-912-s001.pdf-3-Unnamed_0; JOR-43-912-s001.pdf-4-Unnamed_0
Genes (9): IGFBP6, MMP13, LMNB1, IL6, HMGB1, MMP3, SERPINE1, IGFBP3, CXCL8

Column: JOR-43-912-s001.pdf-7-Unnamed_0
Genes (13): HMGB1, MKI67, IL6, IGFBP3, CDKN2A, IGFBP6, MMP3, SERPINE1, CXCL8, LMNB1, GADD45A, CDKN1A, MMP13
